Paper: PMC7017089
Gene lists read by software from the paper's tables and supplementary files (Rummagene). Names were converted to human gene symbols, whatever the organism studied; row order is not kept.

Column: genes-11-00060.nxml--Ensembl_ID
Caption: or more pathways. Interestingly, these eight DEGs were all downregulated in the DCM group (**Table 4**)  DEGs common among three or more toxicity pathways through IPA-Tox analysisADRB1Congenital heart diseaseCongestive heart failureATP2A2BMP1CAV1Dilation of heart chamberDilation of left ventricleMYH6NKX2-5RXRATNNT2
Genes (34): MRGPRF PTH1R COL14A1 GALNT15 TENT5B IFITM2 MAFK CRYM MAP3K6 PDLIM7 OGN TRIM47 SRRM3 ASPN ADAMTS4 ITGBL1 IL15RA ABRA SOX18 ALPL CDK2AP2 ADAM15 C1orf105 PHYHD1 ECM2 S100A4 MZT2A CD14 FBLIM1 PHACTR3 YARS1 EBP EMILIN2 THRSP
